Paper: PMC11722088
Source: Rummagene, which extracts columns of genes from supplementary tables. Genes are given as human symbols even where the study used another organism, and not in the table's order.

Column: mmc1.pdf-0-APC; mmc2.pdf-28-APC
Genes (12): ASXL1 BTG1 DIS3 ENG FOXP1 IDH2 INPPL1 LRP1B MSH3 RAD50 SMAD3 TSC2

Column: mmc1.pdf-0-AR; mmc2.pdf-28-AR
Genes (12): ASXL2 CBL DNMT3A EPHA2 GATA3 INSR JAK1 MSH6 MYC NSD1 RAD51C XRCC2

Column: mmc1.pdf-0-ATM; mmc2.pdf-28-ATM
Genes (9): ATR EP300 FANCE KDM5C KIT PIK3CA RB1 SPEN ZFHX3

Column: mmc1.pdf-0-BRAF; mmc2.pdf-28-BRAF
Genes (12): ACVR1 ATRX EPHB1 HLA-A KAT6A KDM6A KRAS NBN PIK3R1 PREX2 RBM10 STAG2

Column: mmc1.pdf-0-BRCA2; mmc2.pdf-28-BRCA2
Genes (9): AKT2 AXIN1 CEBPA ERCC3 HLA-B NCOR1 PIK3R2 PTEN TEK

Column: mmc1.pdf-0-CDK1_2; mmc2.pdf-28-CDK1_2
Genes (11): AXIN2 CIC ERF HLA-C NF1 NRAS POLE RNF43 SPOP TET1 WRN

Column: mmc1.pdf-0-CTNNB_1; mmc2.pdf-28-CTNNB_1
Genes (11): BCL10 ERBB4 ETV6 HNF1A LATS2 NF2 PRDM1 SDHA SF3B1 TET2 TP53

Column: mmc1.pdf-0-FOXA1; mmc2.pdf-28-FOXA1
Genes (11): BCOR CYLD FANCD2 FLT4 IFNGR1 MAP3K1 NOTCH1 PTCH1 SETD2 STAT3 TGFBR2

Column: mmc1.pdf-0-KMT2C; mmc2.pdf-28-KMT2C
Genes (11): ARID1A BRCA1 DAXX FAT1 GNAS INHA MEN1 NOTCH2 PTPRS SH2B3 STAT5B

Column: mmc1.pdf-0-KMT2D; mmc2.pdf-28-KMT2D
Genes (9): BRIP1 DICER1 FLCN HRAS INPP4B MGA PTPRT SLX4 TERT
